Paper: PMC9152364
Gene lists read by software from the paper's tables and supplementary files (Rummagene). Names were converted to human gene symbols, whatever the organism studied; row order is not kept.

Column: Table2.XLSX-Table_2-Differential_Gene_Between_two_clusters
Caption: Click here for additional data file
Genes (966): ABCB7 ABCC4 ABCD3 ACACB ACAD10 ACADSB ACD ACE2 ACOT7 ACSM5 ACTA1 ACTL8 ACTN1 ACTR1B ADAMTS13 ADAMTSL4 ADCY9 ADH1A ADM ADRB3 ADSL AFG3L2 AFM AGPAT1 AGR2 AGTR2 AHR AIMP1 AIPL1 AKT1 ALDH1A3 ALDH7A1 ALG9 ALOX5AP ANAPC2 ANGEL1 ANGPTL4 ANKH ANKLE2 ANKS1B AP4M1 APOH APOL1 APOM AQP8 ARF5 ARFIP2 ARG2 ARHGAP4 ARHGAP5 ARHGEF12 ARHGEF26 ARHGEF38 ARID4A ARL2BP ARMC6 ARPP19 ARPP21 ART1 ART4 ASB9 ASNS ASPA ASPM ASXL2 ATAD5 ATG12 ATG3 ATP2C2 ATP8B1 ATXN7L1 AZU1 B2M B3GALT1 BAD BAG5 BAIAP2L2 BCKDHB BCL2L13 BCL7C BCL9 BDH1 BDKRB1 BFSP1 BGN BIRC2 BNIP2 BNIP3 BPY2 BRMS1 BTAF1 BTBD8 BUB3 C12orf43 C19orf53 C1orf21 C3orf18 C6orf47 CA5A CA5B CA7 CACNB3 CACNG4 CALCOCO1 CALCOCO2 CALHM2 CALY CAMK2G CAMKMT CAMTA2 CASZ1 CAV3 CBR4 CBS CBX4 CBX7 CBX8 CC2D1A CCDC47 CCDC57 CCDC85C CCL22 CCNA2 CCR6 CCRL2 CCT4 CD81 CDA CDC16 CDC34 CDC42 CDC50B CDCA4 CDH16 CDH3 CDHR1 CDK17 CDK8 CEACAM4 CELSR3 CENPM CEP135 CEP70 CES2 CETN1 CETP CHCHD2 CHCHD7 CHML CHMP2B CHN2 CIAO1 CIAPIN1 CIDEC CISH CITED2 CLDN5 CLEC2D CLIC4 CLIP2 CLIP4 CLPP CMKLR1 CNTN2 COASY COG4 COL10A1 COL21A1 COL6A1 COLEC12 COMP COPS7B COPZ1 COX4I1 COX6B1 COX7B COX7C CPNE6 CPPED1 CPSF4 CRELD2 CRH CRHR2 CRTAC1 CRTC1 CSF1 CSF3 CSHL1 CSNK2A1 CSPG4 CTBS CTNNB1 CTSA CTSF CUEDC1 CUL2 CUL3 CXCL10 CXCL11 CXCL9 CYBB CYP2A13 CYP7B1 CYRIB DAPP1 DAZAP2 DCAF6 DDIT4 DDX49 DENND1C DERL1 DES DET1 DHX32 DHX40 DKKL1 DMC1 DNAAF1 DNAAF2 DNAJC12 DNASE1L3 DNM1 DPY19L1 DRAM1 DRC11 DSTYK DUSP9 DYNC1LI1 DYNC1LI2 DYNC2I1 EAF2 ECEL1 EDA EDDM3A EDEM2 EDNRB EEF2 EFNA1 EFNB2 EIF1B EIF2AK3 EIF2S3 EIF3E EIF4B EIF6 ELF4 EMX1 EN1 ENC1 ENDOD1 EPB41L2 EPCIP EPN3 ERCC6 ERN1 ERP44 ETFA ETV7 EVC EXD3 F13A1 F2R FAAH FABP7 FAM131A FAM149A FAM163A FAM20B FAM216A FAM32A FAR2 FBLN5 FCER2 FCF1 FCGRT FCN2 FFAR2 FGD1 FGF6 FGL1 FIBP FKBP1B FKRP FMR1 FNBP4 FNDC4 FOXE1 FOXH1 FRAS1 FSCN3 FSHB FTSJ3 FUS FYCO1 FYN FZD2 G6PC3 GABARAPL1 GABBR2 GAK GALK2 GALNS GALNT11 GALNT8 GART GCHFR GCM2 GCNT4 GDF3 GDF5 GDI1 GEMIN2 GFM1 GGA2 GINS4 GJA5 GJB5 GLDC GLI3 GLRB GNAS GNB3 GNG12 GNG13 GNG4 GNLY GPATCH2 GPR137B GPR22 GPR3 GPR88 GPRASP1 GPRC5B GRAMD1B GRIA3 GRM8 GRPR GSPT1 GTF2H3 GTPBP4 HAPLN1 HAUS7 HCFC1 HEPH HERPUD1 HEXA HMGN2 HMOX1 HNF4A HNRNPL HNRNPUL1 HOXA2 HPR HR HRC HRH3 HS3ST2 HS6ST1 HSD11B1 HSF2BP HSPA13 HTR1E HYAL2 HYAL3 IAPP IDH1 IDH3B IFNB1 IFT38 IFT57 IL10RA IL1RAPL1 IL1RN IL36A IL3RA IL5 IMMT IMP4 INPP1 INTS7 IQCB1 IQCC IRAG2 IRAK1 ISG15 IST1 ISYNA1 ITGB3BP ITM2C IVL JAK3 JRKL JUND KBTBD2 KCNA5 KCNJ10 KCNMB1 KCNMB2 KCTD20 KIF5B KIF5C KIR3DL1 KLF1 KLF11 KLF2 KLHDC4 KLHL18 KLHL3 KLHL35 KLHL9 KLK1 KRT12 KRT38 KRT76 LAMB4 LCMT2 LDHAL6B LDLR LGALS14 LIN7B LMF2 LPCAT3 LPO LRRC40 LRRC42 LSM1 LSM14B LTN1 LY6D LY6G5C LY6G6C LYPD3 LYRM1 LYRM2 LZTR1 LZTS1 MAFF MAGEA11 MAGEB2 MAGEF1 MAGI2 MANEA MANF MAP1A MAP1LC3C MAP2K2 MAP4K5 MAP7D1 MAPK1 MAPKAP1 MASP1 MAST2 MAST4 MAZ MCAT MCTS1 MECR MED13L MED31 MED8 METAP2 MFAP1 MGST3 MICU1 MITF MKKS MKS1 MLLT10 MLX MMP12 MMP2 MMP24 MOAP1 MOB1A MOS MPV17 MPZL2 MRPL12 MRPL4 MRPL48 MRPS12 MRPS31 MRPS35 MS4A12 MSC MSLN MSMO1 MST1 MTA1 MTAP MTF1 MTG1 MTHFD2L MTHFR MTMR10 MTMR3 MTMR7 MTRF1L MTSS1 MUC13 MYEF2 MYH15 MYL1 MYLIP MYO9B N4BP1 N4BP3 NAALADL1 NAGA NAP1L4 NAV2 NCAM1 NCR2 NCR3 NDST3 NDUFAB1 NDUFB1 NEDD9 NEFH NEFL NETO2 NEUROG3 NFE2L2 NFKB2 NHERF2 NHLH2 NIN NINL NKG7 NKX6-1 NLGN4Y NME3 NMUR1 NOL11 NPTX2 NR1H2 NR1H3 NR2E3 NR5A1 NRG1 NRSN2 NT5DC2 NTHL1 NUAK1 NUCB1 NUCLEOLIN NUDT1 NUP37 NUPR1 NXPH4 OCEL1 OCM2 OGG1 OLFM1 OR10C1 OR10H2 OR2F1 OSBPL10 OSBPL1A OSBPL8 OSGIN2 OSMR OTOF P2RY4 PACSIN2 PAF1 PAFAH2 PAK1 PAK3 PAK6 PALM PAPOLA PARL PARM1 PBX2 PCDHA9 PCID2 PCMTD2 PCOLCE2 PCSK5 PCYT1A PDCD5 PDCL PDE4DIP PDE8A PDGFB PDLIM7 PDZD8 PDZK1IP1 PDZRN4 PELP1 PER2 PES1 PEX7 PGAM1 PGF PHKB PHYHIP PIERCE1 PIEZO2 PIGH PIGK PIGL PIGV PIK3R3 PIN1 PIR PITPNB PJA2 PLA2G4C PLA2G5 PLAGL2 PLEKHH3 PLIN3 PLOD2 PLSCR4 PLXNA3 PNOC PNPLA6 PNRC1 PNRC2 POLA2 POLDIP2 POLR2A POLR2I POLR2J POLR2K POM121 POMC PON3 POU3F3 POU5F1B POU6F2 PPAT PPIL2 PPME1 PPP1R10 PPP1R15A PPP1R26 PPP1R37 PPP2R3C PPP4C PPP5C PRDM1 PRDX1 PRDX4 PRKCG PRNP PRPH PRPS2 PRPSAP2 PRRG3 PRSS8 PSMA2 PSMC3IP PSMD2 PSMG1 PSPN PTBP1 PTGS2 PTHLH PTP4A3 PTPN18 PTPN7 PTPRO PTS PVALB PWP1 PYY QRSL1 QSOX1 QTRT1 RAB31 RABEP1 RACGAP1 RAMP3 RAN RAPGEF1 RAPGEF6 RASA1 RASAL2 RASSF7 RB1 RBFOX2 RBL2 RBP1 RENBP REPIN1 RET RETN REXO4 RFPL3 RFX1 RGS14 RGS9 RHBDL1 RHOB RIMS2 RIT1 RLN1 RNF144A RNF186 RNF43 RNF6 RNF7 RNLS RNPS1 RPE RPL14 RPL22 RPL27A RPP14 RPS11 RPS16 RPS25 RPS29 RPS3 RPS6KB1 RPS6KB2 RPS8 RRP1B RSRC1 RTN3 RUNDC3A RUNX2 RYR3 S100A3 S100A5 S100P S1PR5 SACK1E SARS2 SATB2 SBNO2 SCAND1 SCARB1 SCEL SCG5 SCGB2A2 SCNN1G SCRT1 SCUBE3 SCYL2 SDHAF1 SDHB SEC14L2 SEC14L5 SEC22A SEC62 SERPINC1 SETDB1 SEZ6L2 SFXN1 SGCG SGSM3 SH2B1 SH3TC1 SHC1 SIGLEC6 SIRT3 SLC16A2 SLC22A1 SLC22A5 SLC25A23 SLC25A30 SLC25A40 SLC25A5 SLC30A10 SLC35D1 SLC35E1 SLC37A1 SLC38A4 SLC6A16 SLC7A10 SLC7A4 SLPI SMAP1 SMARCA1 SMARCD1 SMC1A SMC6 SMG5 SNAP25 SNAPC5 SNF8 SNPH SNRPB2 SNTG1 SOX3 SOX9 SP1 SPAG6 SPAG8 SPATA7 SPICE1 SPINK2 SPOCK2 SPRING1 SPTBN1 SPTBN4 SRPX SRSF5 SRSF8 SS18L1 SSBP1 SSTR2 STARD8 STUB1 STX18 STX1A SUCLG2 SULT1B1 SUN1 SUZ12 SV2C SYF2 SYMPK SYNJ1 TAF2 TAF5L TAGLN TAPBP TAS2R10 TAS2R14 TBCB TBCD TBX5 TCAP TCTN1 TEAD4 TECTA TERF2IP TFB2M TFPT TFRC TGM4 THAP4 THUMPD1 TINAGL1 TK1 TLE6 TLR8 TLX3 TM2D3 TMEM109 TMEM121 TMEM140 TMEM147 TMEM14A TMEM231 TMEM242 TMEM62 TMPRSS3 TMPRSS5 TMSB4X TNFAIP8 TNFRSF17 TNFRSF25 TNNI2 TOM1L1 TOMM22 TOP2A TOP3B TPSB2 TPSG1 TRAF2 TRAIP TRAPPC12 TRAPPC2 TRAPPC9 TRIB3 TRIL TRIM21 TRIP13 TRPV5 TSC22D1 TSEN34 TTI1 TTLL1 TUBAL3 TUBB6 TWIST1 TXNRD1 UBE2A UBOX5 UBQLN3 UCKL1 UCN UCP2 UGDH UGT2B4 UMPS UNC13A UNC13B UNKL UPF1 UPK1A UQCRB USE1 USP10 USP20 USP48 UTP18 UXT VASH1 VAX2 VDAC2 VDR VEGFA VKORC1 VPREB1 VPS11 VPS28 VPS37B VPS4A VRK3 WAS WDR6 WIPF1 WTAP XAF1 XPO1 XPO4 YAF2 YWHAE YY1 ZBTB24 ZBTB7B ZCCHC2 ZCCHC24 ZCCHC4 ZCWPW1 ZDHHC13 ZER1 ZFHX3 ZFYVE26 ZFYVE9 ZNF212 ZNF215 ZNF219 ZNF224 ZNF225 ZNF227 ZNF257 ZNF264 ZNF266 ZNF287 ZNF304 ZNF345 ZNF394 ZNF395 ZNF423 ZNF430 ZNF444 ZNF492 ZNF507 ZNF510 ZNF528 ZNF552 ZNF576 ZNF580 ZNF667 ZNF688 ZNF835 ZNF93 ZW10

Column: Table7.XLSX-Sheet1-Univariate_Cox_Filtered_Genes_after_DEG_Filtering
Caption: Click here for additional data file
Genes (192): ABCC4 ACE2 ACSM5 ACTL8 ADM AFM AGTR2 AKT1 ANGEL1 ANKS1B APOH AQP8 ARHGEF26 ARHGEF38 ATG3 AZU1 BCKDHB BCL9 BNIP2 BPY2 BRMS1 BUB3 C12orf43 C1orf21 CACNG4 CBS CBX4 CBX7 CD81 CDC42 CDC50B CDH16 CDHR1 CETP CHCHD7 CMKLR1 COASY COL6A1 COLEC12 COPS7B COPZ1 CRELD2 CSF1 CTNNB1 CUL2 DAZAP2 DHX32 DMC1 DNM1 EDA EEF2 EIF1B EIF2S3 EIF3E EIF6 EMX1 ENDOD1 F2R FAAH FAM149A FAM216A FGD1 FKBP1B FNBP4 FOXE1 FSHB FYN GCHFR GDI1 GJB5 GNG4 GNLY GTPBP4 HEPH HMGN2 HNF4A HNRNPUL1 HOXA2 HSPA13 IAPP IL1RN IQCC IVL KCNMB2 KLF11 KLHL9 LAMB4 LCMT2 LMF2 LRRC40 LTN1 LYRM1 LZTR1 MAP7D1 MAPK1 MAZ MED8 METAP2 MGST3 MKS1 MSMO1 MST1 MTMR7 MTSS1 NAP1L4 NAV2 NCAM1 NCR2 NR1H3 NR2E3 NUAK1 OSGIN2 PAFAH2 PAPOLA PBX2 PCID2 PCMTD2 PDGFB PDLIM7 PELP1 PGAM1 PIEZO2 PIGH PIGK PIK3R3 PIN1 PLA2G5 PLEKHH3 PNOC PNRC2 POLA2 POLDIP2 POU5F1B PPAT PPP2R3C PSPN PVALB QRSL1 RABEP1 RACGAP1 RB1 RET RHBDL1 RNF144A RPS11 RPS6KB2 RYR3 SARS2 SATB2 SCARB1 SCGB2A2 SCUBE3 SDHAF1 SDHB SEC14L2 SHC1 SLC22A1 SLC25A40 SLC7A4 SNAPC5 SNRPB2 SPAG6 SPAG8 SPRING1 SRPX SRSF5 STUB1 STX18 SUN1 TECTA TGM4 TK1 TMEM14A TNNI2 TOP3B TPSG1 TSC22D1 TUBB6 UBOX5 UGT2B4 UPF1 UQCRB USE1 USP48 VKORC1 VPS4A WDR6 WTAP YAF2 ZFYVE9 ZNF212 ZNF576

Column: Table6.XLSX-FerrDB_genelist-Ferroptosis-related_genes
Caption: Click here for additional data file
Genes (240): ABCC1 ACO1 ACSF2 ACSL3 ACSL4 ACVR1B AGPAT3 AIFM2 AKR1C1 AKR1C2 AKR1C3 ALB ALOX12 ALOX12B ALOX15 ALOX15B ALOX5 ALOXE3 ANGPTL7 ANO6 ARRDC3 ASNS ATF3 ATF4 ATG13 ATG16L1 ATG3 ATG4D ATG5 ATG7 ATM ATP5MC3 ATP6V1G2 AURKA BACH1 BAP1 BECN1 BID BMAL1 BNIP3 BRD4 CA9 CAPG CARS1 CAV1 CBS CD44 CDKN1A CDKN2A CDO1 CEBPG CHAC1 CHMP5 CHMP6 CISD1 CISD2 CS CXCL2 CYBB DDIT3 DDIT4 DNAJB6 DPP4 DRD4 DRD5 DUOX1 DUOX2 DUSP1 EGFR EGLN2 EIF2AK4 EIF2S1 ELAVL1 EMC2 ENPP2 EPAS1 FADS2 FANCD2 FBXW7 FH FLT3 FTH1 FTL FTMT G6PD GABARAPL1 GABARAPL2 GABPB1 GCH1 GCLC GDF15 GLS2 GOT1 GPT2 GPX2 GPX4 HAMP HAVCR1 HBA1 HELLS HERPUD1 HIC1 HIF1A HILPDA HMGB1 HMOX1 HNF4A HRAS HSD17B11 HSF1 HSPA5 HSPB1 IDH1 IFNG IL33 IL6 IREB2 ISCU JDP2 JUN KEAP1 KLHL24 KRAS LAMP2 LONP1 LPCAT3 LPIN1 LURAP1L MAFG MAP1LC3A MAP3K5 MAPK1 MAPK14 MAPK3 MAPK8 MAPK9 MIOX MT1G MT3 MTDH MTOR MUC1 MYB NCF2 NCOA4 NF2 NFE2L2 NFS1 NGB NNMT NOS2 NOX1 NOX3 NOX4 NOX5 NQO1 NRAS OTUB1 OXSR1 PANX1 PCK2 PEBP1 PGD PHKG2 PIK3CA PLIN2 PLIN4 PML PRDX1 PRDX6 PRKAA1 PRKAA2 PROM2 PSAT1 PTGS2 RB1 RELA RGS4 RIPK1 RPL8 RRM2 SAT1 SCD SCP2 SELENOS SESN2 SETD1B SIRT1 SLC1A4 SLC1A5 SLC2A1 SLC2A12 SLC2A14 SLC2A3 SLC2A6 SLC2A8 SLC38A1 SLC3A2 SLC40A1 SLC7A11 SLC7A5 SNX4 SOCS1 SP1 SQSTM1 SRC SRXN1 STAT3 STEAP3 STMN1 TF TFAP2C TFR2 TFRC TGFBR1 TLR4 TMBIM4 TNFAIP3 TP53 TP63 TRIB3 TSC22D3 TUBE1 TXNIP TXNRD1 UBC ULK1 ULK2 VDAC2 VEGFA VLDLR WIPI1 WIPI2 XBP1 YWHAE YY1AP1 ZEB1 ZFP36 ZFP69B ZNF419

Column: Table5.XLSX-Sheet1-Gene_Primers; Table3.XLSX-Sheet1-13_genes_and_their_coefficients_in_this_model
Caption: Click here for additional data file
Genes (12): ATG3 KLHL9 LCMT2 LRRC40 LZTR1 NCR2 PAFAH2 PCMTD2 PLA2G5 SCARB1 TK1 ZNF576
